Paper: PMC10674370
Source: Rummagene, which extracts columns of genes from supplementary tables. Genes are given as human symbols even where the study used another organism, and not in the table's order.

Column: vaccines-11-01638.nxml--Chicken_Groups_Number
Caption: of mixed sex were divided into 8 equal groups (Gs), n = 25 each (**Table 1**)  Experimental designVaccination4G1G2G3G4G5G6G7G8
Genes (6): BAG6, C6orf47, CLIC1, PRB3, MSH5, GPANK1
